Source: Rummagene, which extracts columns of genes from supplementary tables. Genes are given as human symbols even where the study used another organism, and not in the table's order.

Genes (967): AASDHPPT ABAT ABCA7 ABCC9 ABHD2 ACTL6A ACTR10 ADAM12 ADAT1 ADGRG6 ADGRL4 ADK ADO ADRA2A AEN AFAP1 AHCTF1 AHDC1 AKAP1 AKAP11 AKR1C1 AKR1C2 ALDH1A3 ALDH1L2 ALDH9A1 ALKBH8 ALPK2 AMOTL1 ANKLE2 ANKRD12 ANKRD29 ANKRD52 ANLN ANO6 ANP32E ANPEP AP2A2 AP3M1 AP4E1 APBB1IP APBB2 API5 APOLD1 APPBP2 APPL2 ARF6 ARHGAP11A ARHGAP22 ARHGAP29 ARL6IP1 ARPP19 ASNS ASPM ATAD2 ATAD3A ATF3 ATF6 ATL3 ATMIN ATP1B3 ATP2B1 ATP2B4 ATP5F1B ATP8B1 AURKB B3GALNT2 BCAS2 BCAT1 BCL10 BCL7A BEND7 BIRC2 BIRC5 BLM BLTP3B BMERB1 BMS1 BNC1 BRCA1 BRCA2 BRIP1 BTBD1 BTF3L4 BUB1 BUB3 C11orf96 C18orf54 C1orf21 C1orf52 C2CD5 CACYBP CALB2 CALCOCO2 CAMKK1 CAPN2 CAPRIN2 CAPZA1 CARS1 CASC3 CBL CBX1 CCBE1 CCDC14 CCDC15 CCDC59 CCDC80 CCN4 CCNB1 CCNB2 CCND1 CCNF CCNY CCP110 CCT2 CD44 CD47 CD9 CDA CDC20 CDC27 CDC42 CDC42BPA CDC42EP2 CDC42EP4 CDC45 CDC6 CDCA2 CDCA3 CDCA4 CDCA5 CDCA8 CDH13 CDH2 CDK1 CDK17 CDK2 CDK2AP1 CDK6 CDKN3 CDT1 CELF1 CENPE CENPF CENPH CENPI CENPK CENPL CENPN CENPU CEP128 CEP170 CEP20 CEP55 CEP57 CFAP107 CHAMP1 CHD1L CHD9 CHEK1 CHST11 CHSY1 CHTF18 CIART CIP2A CKAP2 CKAP2L CKAP4 CKS1B CLDN11 CLIP1 CLN6 CLNS1A CLOCK CLSPN CLU CMAS CMPK1 CNOT1 CNOT6L COL13A1 COL5A3 COPB1 COPS2 CORO1C CPA4 CPM CPNE8 CPSF2 CPSF6 CPSF7 CREB3L1 CRK CRYGS CSPG4 CTDSPL2 CTH CTPS1 CTSC CUBN CUL2 CXCL1 CXCL2 CXCL3 CXCL6 CXCL8 CYB5B DBF4B DCK DCN DCUN1D1 DCUN1D4 DCUN1D5 DDAH1 DDHD1 DDIAS DDR2 DDX11 DDX21 DDX52 DEGS1 DENND2C DEPDC1 DEPDC1B DEPDC7 DESI2 DGKA DHX33 DIAPH3 DICER1 DLG1 DLGAP5 DLST DMXL2 DNA2 DNAJA3 DNAJC9 DNASE1L3 DNMBP DOCK9 DPT DR1 DTL DUSP14 DUSP5 DUT E2F1 E2F7 E2F8 EBNA1BP2 ECM1 ECT2 EGR3 EHD1 EIF1 EIF1AX EIF2A EIF3M EIF4EBP2 EIF5 EIF5A EIF5A2 ELK3 ELK4 ELP4 EMP1 EPOP EPRS1 ERBB3 ERGIC2 ERH ERLIN1 ERRFI1 ESCO2 ESPL1 ETS1 ETV5 EVI5 EVL EXO1 EXOSC8 EZH2 FAABTP FAF1 FAM111A FAM111B FANCD2 FANCI FAR1 FBXO28 FBXO33 FBXO45 FBXO5 FEN1 FERMT2 FGF1 FGF5 FJX1 FLG FNBP1L FNBP4 FOSL1 FOXC2 FOXJ2 FOXM1 FRMD8 FRS2 FRYL FSTL3 FUS G0S2 GABPB2 GAL GALNT6 GCLM GDI2 GFRA1 GGNBP2 GINS3 GJC1 GLCE GLRX3 GLRX5 GLT8D2 GMFB GMPS GNA13 GNAI3 GNG12 GNPDA2 GNPNAT1 GOT1 GPAM GPATCH4 GPBP1L1 GPR68 GPT2 GSK3B GSKIP GSPT1 GTF2F2 GTF2H3 GTPBP8 GTSE1 GUF1 H2AX HAPSTR1 HAUS2 HAX1 HBEGF HDGF HDHD2 HDIP1 HEG1 HELLS HERC4 HES1 HEXIM1 HIF1A HIPK3 HJURP HLTF HMGB1 HMGN2 HMMR HNRNPD HNRNPDL HNRNPF HNRNPR HNRNPU HOXC8 HSBP1 HSD17B12 HSD3B7 HSPA14 HSPA8 HTRA3 IDE IER5 IFI16 IGF1R IGF2BP2 IL13RA2 IL15RA IL20RB IL21R IL33R INCENP INHBE INTS7 IPO5 IPO7 IQCB1 IQGAP3 IRF2BPL IRX3 ISLR2 ITGA2 ITGA6 ITPRIP ITPRIPL2 JAK1 JPT1 KANSL2 KATNAL1 KCNJ8 KCNMA1 KDM5B KIF11 KIF14 KIF18B KIF1B KIF20B KIF22 KIF23 KIF2C KIF4A KIF5B KIFC1 KLF13 KLF3 KLF6 KMT2A KMT5A KNL1 KNSTRN KNTC1 KPNA1 KPNA2 KPNA4 KPNB1 KRAS KRT14 KRT19 KRT34 KRTAP2-3 KTN1 LACC1 LAMA3 LAMC2 LGR4 LIF LIN7C LIN9 LLPH LMNB1 LPGAT1 LRRC8D LUM MAD2L1 MALL MAP2K3 MAPK6 MAPK8 MARCHF5 MASP1 MASTL MATN2 MBNL2 MBP MCM10 MCM2 MCM8 MCMBP ME2 MEAK7 MEDAG MEF2A METAP2 METTL2A METTL4 MEX3C MFAP5 MGA MGLL MGST1 MICAL2 MIDEAS MIDN MINDY3 MIS12 MKI67 MMP3 MMRN2 MMS22L MOCOS MPHOSPH9 MPP3 MRAP2 MRE11 MRGPRF MRPL24 MRPL3 MRPL42 MSL1 MT1X MTF1 MTHFD1 MTHFD2 MTMR2 MTMR6 MTPAP MTR MYBL1 MYOF N4BP2 N4BP2L2 NAA16 NAA50 NAP1L1 NARS1 NASP NAV1 NCAPD2 NCAPG NCAPG2 NCBP3 NCEH1 NCF2 NDC1 NDC80 NDUFA9 NECTIN3 NEDD1 NEIL3 NEK2 NEMP1 NET1 NIBAN1 NIPA2 NIPAL3 NOB1 NOL11 NOL9 NOLC1 NOP2 NPAT NPM3 NR1D1 NR4A1 NR4A2 NRBF2 NSD2 NUCKS1 NUDT4 NUF2 NUP107 NUP37 NUP54 NUP58 NUP98 NUSAP1 OPCML ORC6 OSGIN1 OTUD1 P3H1 P4HA1 PA2G4 PAICS PAPPA2 PARN PARP1 PARP2 PARPBP PATL1 PBK PCF11 PCLAF PCOLCE2 PCSK9 PDCD11 PDE1C PDS5B PEG10 PENK PER1 PER3 PFAS PFN2 PGAM5 PHF13 PHGDH PHLDA1 PHLDA2 PHLPP1 PHLPP2 PI4K2B PIK3C2A PIMREG PIP4K2A PIP5K1A PITRM1 PKMYT1 PLA2G4A PLAUR PLCB4 PLCE1 PLK1 PLK4 PMAIP1 PNN PNP POC1A POGLUT3 POLA2 POLE POLQ POLR2L POMP PPA1 PPAT PPIH PPL PPP1CC PPP1R12A PPP1R14C PPP1R15B PPTC7 PRC1 PRDX3 PRELP PRIM1 PRKACB PRKCA PRL PRMT3 PRMT5 PRR11 PRSS23 PRXL2B PSAT1 PSMA1 PSMC6 PSMD12 PSME3 PSME3IP1 PSRC1 PTBP1 PTBP2 PTER PTGFR PTGS2 PTP4A2 PTPN9 PTPRJ PTS PTTG1 PTX3 PYCR1 QSER1 QTRT2 RAB11A RAB18 RAB3B RACGAP1 RAD51 RAD51C RALGPS2 RAN RAP1GAP2 RASD1 RASSF8 RBBP5 RBM25 RBM7 RBPJ RC3H1 RCAN1 RCAN3 RCC2 RECQL REEP3 RELCH RELL1 RFC3 RFLNB RFWD3 RGMB RGS20 RGS4 RIN1 RIN3 RMI2 RMP64 RNASEH2B RNF138 RNF168 RNF2 RNF4 RNF41 RNPS1 ROR1 RPA1 RPL11 RPL21 RPL23A RPRD1A RPRD2 RPS13 RPS26 RPS6KB1 RRAS2 RRM1 RRM2 RSBN1 RSL1D1 RSL24D1 RSU1 RTTN S100A10 S1PR1 SACK1G SACS SC5D SCARA3 SCFD2 SCMH1 SEC23A SELENOT SEMA7A SEPHS2 SERBP1 SERPINB2 SERPINB8 SERPINE1 SF3B3 SFPQ SFXN2 SFXN4 SGMS2 SGPL1 SH2B3 SH2D2A SH3BP2 SH3BP5L SHCBP1 SHOC2 SKA1 SKA2 SKI SKIL SLBP SLC16A1 SLC16A7 SLC19A2 SLC20A1 SLC22A15 SLC25A22 SLC25A24 SLC25A33 SLC30A7 SLC30A9 SLC35F2 SLC36A4 SLC38A1 SLC41A1 SLC49A4 SLC6A9 SLC7A1 SLC7A5 SLC7A6 SLC9A1 SLFN11 SLFN5 SMARCD1 SMC3 SMC4 SMCHD1 SMURF2 SMYD3 SNAPC1 SNX29 SNX4 SNX6 SOCS4 SOCS6 SOS2 SPAG5 SPCS2 SPEN SPIRE1 SPON1 SPSB1 SPTLC2 SRGAP1 SRM SRSF1 SRSF10 SSR3 SST SSTR1 SSX2IP STAG1 STC1 STIL STK24 STK32B STRA6 STXBP3 STXBP4 STXBP6 SUPT16H SUZ12 SYNE1 SYNE3 SYNJ2 SYT15 TACC2 TACC3 TAF13 TAF15 TAF4B TAF5L TBC1D15 TBC1D2B TBCCD1 TBK1 TBX3 TCF19 TCHP TEAD1 TEAD4 TEK TENM4 TFAM TFDP1 TGFB2 TGFBR3 TGIF1 THAP12 THBD TIAL1 TIAM1 TIGAR TIMELESS TIMM21 TIPARP TIPRL TJP1 TK1 TLNRD1 TM4SF1 TMBIM6 TMCO1 TMED2 TMED5 TMEM106C TMEM109 TMEM128 TMEM167B TMEM171 TMEM201 TMEM218 TMEM39B TMEM41A TMOD3 TMPO TMX1 TMX3 TNFAIP3 TNFAIP6 TNXB TOB1 TOP2A TOPBP1 TP53 TPX2 TRAPPC6B TRIB1 TRIP13 TRNP1 TRPM7 TSEN15 TTC13 TTF2 TTK TUBA1B TUBA1C TUBGCP3 TUBGCP5 TULP3 TWF1 TYMS TYW3 U2SURP UACA UAP1 UBA6 UBASH3B UBE2C UBE2K UBE2T UBIAD1 UBN1 UBR7 UBTF UEVLD UGGT2 UHMK1 UHRF1 UNC5B UNG URB2 USP1 USP10 USP12 USP24 USP28 USP3 USP31 USP36 USP54 USPL1 UTP11 UTP3 UTP4 UTP6 VAMP3 VANGL1 VAPA VDAC2 VDR VPS26A VPS36 VPS37C VRK1 WAC WARS1 WBP11 WDHD1 WDR3 WDR76 WIPF2 WNT2 WNT3 WNT9A XPO4 XPOT XPR1 XRCC2 XYLT1 YARS1 YEATS4 ZBED5 ZBTB14 ZBTB18 ZBTB38 ZC3H12C ZC3H14 ZCCHC14 ZCCHC8 ZDHHC20 ZEB1 ZFTA ZMPSTE24 ZMYM2 ZNF148 ZNF202 ZNF367 ZNF469 ZNF518B ZNF598 ZNF639 ZNF644 ZWILCH ZWINT ZZZ3
Column: 41514_2018_23_MOESM4_ESM.xlsx-comparing_sign_diff_genes-gene_short_name_3
Caption: revealed a strong correlation with processes of the immune response among others (Supplementary Table **S1**)  Supplementary Table S1

Genes (268): ABCB9 ABHD4 ABLIM3 ACAD10 ACAT1 ADAM33 ADM ADRA2A AHCYL2 AHNAK2 AK5 ALAD ALDH6A1 AMDHD2 ANGPTL2 ANK2 ANKEF1 APBA1 APOBEC3C APOBEC3G APOL3 ARHGAP20 ARHGEF9 ARMCX1 ASPA ATP9A BAALC BANP BCHE BCL7C BNC2 BRI3 BTG2 C19orf12 C1R C1S C5AR1 CA12 CACFD1 CAMK2N1 CARD6 CBX7 CCDC71L CEACAM19 CENPI CFAP251 CHST15 CLCN7 CLDN11 CLK1 CLK4 CNTN3 CSF1 CTHRC1 CTSK CUL9 CYP26B1 DCN DHDDS DNAJC18 DOCK11 DPP4 DTNA DVL2 ELAC1 ENPP2 EPAS1 EPHA4 EPHB3 EPHX2 ESM1 ESYT3 FABP3 FAM131C FAM180A FAM222B FAP FAXDC2 FBF1 FBXL7 FDXR FIG4 FLCN FOS FRAS1 FRMD5 FTH1 FTL FYCO1 FZD2 GABBR1 GALC GALNT12 GAS1 GASK1B GEM GJA1 GJD3 GNAT2 GPC6 GPNMB GSAP GYPE H2AC13 HDAC9 HDHD3 HERC6 HLA-DMA HMOX1 HPS4 HS1BP3 HSD17B14 IFI16 IFI44 IFIT1 IFIT3 IL13RA2 ITGA3 ITGA7 ITGB3 ITGB8 KCNB1 KCNMB4 KIF17 KRTAP1-5 LACTB LAMA3 LAYN LGALS3 LHFPL2 LIAT1 LMBRD1 LOXL4 LRRC2 LRRC32 LURAP1L LYRM9 MACIR MANBA MAP1LC3B MBP MC4R MDGA1 MED9 MEIS1 MME MMP3 MOSPD2 MTARC2 MTURN MYH2 NAGS NAT1 NEMP1 NKX2-6 NLRP10 NPR2 NRP2 NRXN3 NT5DC3 NTNG1 NUMBL OAS2 OCLN OLFML3 OSGIN1 PARP14 PBX3 PDE1A PDGFRA PEAR1 PIK3IP1 PIP4P1 PKIA PLA2G15 PLEKHA4 PLIN2 PLPP3 PODXL POFUT3 POU6F1 PPFIBP2 PPP1R3B PRKCE PRMT3 PRMT9 PRX PSG1 PSG4 PSG7 PSG9 PTPRB PXMP4 RAB40B RASSF9 RCAN2 RHOQ RNF169 RNF208 RRAGC RTL5 RUNX1T1 S100A11 S1PR2 SAP30L SAXO6 SCUBE3 SDC1 SEC16B SELENBP1 SGPL1 SH2D5 SHANK3 SIAH2 SIX1 SLC17A5 SLC17A7 SLC2A12 SLC33A1 SLC4A3 SLC68A1 SLC9A5 SLIT2 SMIM43 SORT1 SOX13 SPIN1 SPMIP4 SQSTM1 SRSF8 STAT2 STEAP2 STX3 SULF1 SVEP1 SYNE3 SYNRG TBC1D22B TCP11L2 TDRD3 THAP6 THSD4 TINF2 TMEM134 TMEM47 TMEM8B TMSB4X TNFAIP8 TNS3 TOB1 TOB2 TRAF1 TRIM66 TSNARE1 UAP1L1 UBAP1L VPS26C VSIG10L WDCP WDR90 WHAMM ZDHHC23 ZFP14 ZFP90 ZNF44 ZNF536 ZNF677 ZNF836
Column: 41514_2018_23_MOESM4_ESM.xlsx-comparing_sign_diff_genes-gene_short_name_4
Caption: revealed a strong correlation with processes of the immune response among others (Supplementary Table **S1**)  Supplementary Table S1

Genes (272): ABHD16B ACSL5 ACTRT3 ADAP1 ADGRG1 ADGRG3 ADM2 ALG10B AMIGO2 ANKRD12 ANLN ARHGDIB ARRB2 ASPNAT ATP2A3 ATRX AURKA BIRC5 BLMH BMPR2 BST2 CCDC124 CCIN CCL2 CCL24 CCL5 CCNB1 CD14 CD24 CD320 CD38 CD79A CD93 CDC20 CDC25A CDC45 CDC6 CDCA5 CDK1 CDK6 CDT1 CEBPA CEP55 CHAC1 CHCHD7 CHD9 CHI3L1 CHSY1 CKAP2 CKS2 CLASRP CLSPN COMP COPS9 CPXM1 CRABP2 CRLF1 CSRP2 CTH CTSC CXCL1 CXCL14 CXCL8 CYBA CYBB CYCS CYFIP2 CYP1B1 CYP2S1 DCK DEFA4 DIO2 DLX2 DNASE1L3 DNER DNMT1 DOCK8 DYSF EBF3 EDNRB EEF1A2 ELK4 ELN EPHA5 ERAP2 ETAA1 FAM107B FAM78A FARS2 FBXO5 FER FGF1 FITM2 FKBP2 FLG G0S2 GAL GALNT18 GEN1 GINS1 GPR68 GRK2 H2AZ1 H4C4 HCLS1 HIPK2 HNRNPM HPCAL1 HTR2A IFI30 IGF1 IGF2BP1 IGF2BP3 IGFBP2 IL11 IL1RAP IL21R IMPA2 INHBA IPMK IRAK1BP1 ITGB2 ITGB7 ITPR1 JMJD1C KCNG1 KIF2C KIFC1 KRT7 KRTAP2-3 L1CAM LAIR1 LAT2 LBR LCP1 LGALS1 LGALS12 LGALS9 LIF LIG1 LMNB1 LRG1 LY6K LYL1 LYPD3 MAD2L1 MAP7D2 MCM2 MCM5 MINDY2 MMS22L MNDA MPO MRM1 MRPL4 MRPL41 MT1X MUC13 MYBL2 MYO1F NBEAL1 NCAPG NCAPH NCF1 NCF2 NDC1 NDC80 NEFM NETO2 NEXN NGF NPTX1 NRROS NRSN1 NUP210 NUSAP1 OXT PADI2 PCLAF PCNA PDE3A PDE4D PF4V1 PHIP PHLDA2 PIK3AP1 PIN1 PIP5KL1 PKMYT1 PLCG2 PLEK PLK1 PLOD2 PLPPR3 PLXNA4 PNP POC1A POLD1 POU2F2 PRIM1 PRR11 PRRT1 PRSS57 PSMB9 PTAR1 PTER PTGS2 PTPRC PUS7L RAB20 RAB3A RASGRP2 RASSF8 RCAN1 RET RFC3 RHCG RNASE2 RPS29 RPS6KA1 RPUSD3 RRM2 RSRC2 S100A9 S1PR4 SACK1D SACS SAPCD2 SASH3 SCARA5 SDF2L1 SGF29 SGO2 SHCBP1 SIRPB1 SLC29A2 SLC38A5 SLC7A5 SMOX SNRNP25 SPAG5 SPC24 SPN SRGN SST STC1 STK26 STRBP SYK TARP TBXAS1 TET3 THAP7 THEMIS2 TM4SF1 TOP2A TPD52 TPX2 TRAPPC5 TUBB2B UBL5 UCP2 UHRF1 VBP1 WAS WDR18 XYLT1 ZC3H12C ZNF141 ZNF215 ZSCAN12 ZWINT
Column: 41514_2018_23_MOESM4_ESM.xlsx-comparing_sign_diff_genes-gene_short_name_5
Caption: revealed a strong correlation with processes of the immune response among others (Supplementary Table **S1**)  Supplementary Table S1

Genes (141): ABHD16B ACSL5 ACTRT3 ADAP1 ADGRG1 ADGRG3 ANKRD12 ARHGDIB ASPNAT ATP2A3 ATRX BMPR2 BST2 CCDC124 CCL2 CCL24 CCL5 CD14 CD24 CD320 CD38 CD79A CDK6 CEBPA CHCHD7 CHI3L1 COMP COPS9 CPXM1 CXCL1 CXCL14 CXCL8 CYBA CYBB CYCS CYFIP2 CYP1B1 CYP2S1 DEFA4 DNASE1L3 DNER DOCK8 DYSF EBF3 EDNRB EEF1A2 EPHA5 ERAP2 FAM107B FAM78A FARS2 FGF1 FITM2 FKBP2 FLG GAL GALNT18 GPR68 H4C4 HCLS1 HIPK2 HPCAL1 HTR2A IFI30 IGF2BP3 IGFBP2 IL11 INHBA ITGB2 ITGB7 ITPR1 KRTAP2-3 L1CAM LAIR1 LAT2 LGALS1 LGALS12 LGALS9 LIF LRG1 LY6K LYL1 LYPD3 MAP7D2 MNDA MRPL4 MRPL41 MUC13 MYO1F NBEAL1 NCF1 NEFM NETO2 NEXN NPTX1 NRROS NRSN1 NUP210 OXT PDE3A PF4V1 PHLDA2 PIK3AP1 PIN1 PLCG2 PLEK PLOD2 PLXNA4 POU2F2 PRSS57 PSMB9 PTAR1 PUS7L RAB3A RASGRP2 RHCG RNASE2 RPS6KA1 S100A9 S1PR4 SACS SASH3 SDF2L1 SLC29A2 SNRNP25 SPN SRGN STC1 STK26 STRBP SYK TARP TBXAS1 THEMIS2 TM4SF1 TPD52 TRAPPC5 TUBB2B UBL5 VBP1 WAS
Column: 41514_2018_23_MOESM4_ESM.xlsx-identification_of_SASP_factors-SIPS_vs_Q_up_and_SIPS1201_vs_SIPS_down
Caption: revealed a strong correlation with processes of the immune response among others (Supplementary Table **S1**)  Supplementary Table S1

Genes (109): ABHD4 ACAD10 ADAM33 ADM ANGPTL2 APOL3 ARHGAP20 ARHGEF9 BANP BCL7C BNC2 C1R C1S C5AR1 CCDC71L CEACAM19 CENPI CLCN7 CTHRC1 CTSK CUL9 DCN DNAJC18 DOCK11 DVL2 ELAC1 EPHA4 EPHB3 FAM222B FAP FBF1 FBXL7 FIG4 FOS FZD2 GABBR1 GALC GALNT12 GAS1 GEM GJA1 GPC6 GPNMB HDHD3 IFI16 IFI44 IFIT1 IFIT3 LGALS3 LIAT1 LURAP1L LYRM9 MED9 MME MTARC2 MTURN NEMP1 NPR2 NRP2 NRXN3 OLFML3 PARP14 PDGFRA PEAR1 PIP4P1 POU6F1 PPFIBP2 PPP1R3B PRMT3 PRMT9 PRX RASSF9 RNF169 RNF208 RUNX1T1 S1PR2 SAP30L SAXO6 SGPL1 SIAH2 SIX1 SLC33A1 SLC68A1 SLIT2 SMIM43 SOX13 SPIN1 SPMIP4 SRSF8 STAT2 SULF1 SVEP1 SYNE3 SYNRG TBC1D22B TCP11L2 TDRD3 THAP6 THSD4 TINF2 TMEM134 TNFAIP8 TNS3 TRIM66 TSNARE1 UBAP1L WDR90 WHAMM ZFP90
Column: 41514_2018_23_MOESM4_ESM.xlsx-identification_of_SASP_factors-SIPS_vs_Q_down_and_SIPS1201_vs_SIPS_up
Caption: revealed a strong correlation with processes of the immune response among others (Supplementary Table **S1**)  Supplementary Table S1

Genes (88): ADIPOQ ANG AREG AXL BTC CCL1 CCL11 CCL13 CCL16 CCL2 CCL25 CCL26 CCL27 CCL3 CCL5 CCL8 CSF2 CSF3 CTSB CXCL1 CXCL11 CXCL12 CXCL13 CXCL5 CXCL8 EGF EGFR EREG FAS FGF2 FGF7 GDNF HGF ICAM1 ICAM3 IFNG IGFBP1 IGFBP2 IGFBP3 IGFBP4 IGFBP5 IGFBP6 IGFBP7 IL11 IL13 IL15 IL1A IL1B IL1R1 IL2RA IL6 IL6R IL6ST IL7 INHBA KITLG LEP LIF MIF MMP1 MMP10 MMP12 MMP13 MMP14 MMP2 MMP3 NAP1L4 NGF NRG1 OSM PDGFB PIGF PLAT PLAU PLAUR SERPINB2 SERPINE1 STK4 THPO TIMP1 TIMP2 TNFRSF10C TNFRSF11B TNFRSF18 TNFRSF1A TNFRSF1B TUBGCP2 VEGFA
Column: 41514_2018_23_MOESM4_ESM.xlsx-identification_of_SASP_factors-SASP_factors_literature
Caption: revealed a strong correlation with processes of the immune response among others (Supplementary Table **S1**)  Supplementary Table S1

Genes (30): CCL2 CCL26 CCL5 CTSB CXCL1 CXCL5 CXCL8 ICAM1 ICAM3 IGFBP2 IGFBP4 IGFBP6 IL11 IL6R IL6ST INHBA KITLG LEP LIF MMP1 MMP10 MMP12 MMP14 MMP3 PLAT PLAU PLAUR SERPINB2 TIMP1 TNFRSF10C
Column: 41514_2018_23_MOESM4_ESM.xlsx-identification_of_SASP_factors-SIPS_vs_Q_up_and_SASP_factors
Caption: revealed a strong correlation with processes of the immune response among others (Supplementary Table **S1**)  Supplementary Table S1

Genes (1879): A1BG A2M ABAT ABCA3 ABCA7 ABCD1 ABHD12 ABHD16B ABHD17A ABHD17B ABHD2 ABHD5 ABL2 ABLIM1 ABLIM3 ABRACL ACAA1 ACER2 ACKR4 ACO1 ACOT7 ACP5 ACSL1 ACSL4 ACSL5 ACSS2 ACTB ACTR3 ACTR3B ACTRT3 ACVR1C ACYP2 ADA ADAM15 ADAM23 ADAM9 ADAMTS14 ADAMTS4 ADAMTS5 ADAMTSL1 ADAP1 ADAT3 ADCY4 ADD2 ADGRG1 ADGRG3 ADI1 ADIRF ADISSP ADK ADORA1 ADRA1D ADRA2C ADRM1 AGFG2 AGPAT1 AGPAT2 AHCYL2 AHNAK2 AHR AK1 AK3 AK5 AKAP8L AKAP9 AKR1B1 AKR1C1 ALAD ALAS1 ALDH4A1 ALOX5AP ALS2CL AMD1 AMIGO1 AMPD2 AMPD3 ANGPTL4 ANKIB1 ANKRD1 ANKRD12 ANKRD29 ANKRD30BL ANKRD33B ANKRD65 ANKRD9 ANKS1A ANO10 ANO4 ANPEP ANXA4 ANXA6 AOX1 AP1B1 AP1M1 AP1S1 AP1S2 AP1S3 AP2A1 AP2S1 AP3B1 AP3D1 AP3M2 AP5Z1 APBA1 APBB1 APBB1IP APC APCDD1L APEH APLP1 APLP2 APMAP APOBEC3C APOBEC3F APOL2 AQP1 ARF4 ARFGAP1 ARFGAP3 ARHGAP15 ARHGAP18 ARHGAP22 ARHGAP24 ARHGAP29 ARHGDIB ARHGDIG ARHGEF28 ARHGEF37 ARID5A ARL15 ARL2BP ARL4C ARL6IP5 ARL8B ARMCX1 ARMCX2 ARMCX3 ARMCX4 ARMH4 ARPC1B ARPC2 ARPC4 ARSB ARSJ ASAH1 ASCC2 ASCC3 ASL ASPH ASPHD1 ASPNAT ASS1 ATG4A ATG4B ATL1 ATOH8 ATOSA ATOX1 ATP13A1 ATP13A3 ATP1A3 ATP1B3 ATP2A3 ATP2B4 ATP5F1B ATP5IF1 ATP5MC3 ATP6AP1 ATP6V0B ATP6V0C ATP6V0D1 ATP6V0E1 ATP6V1A ATP6V1E1 ATP6V1G1 ATP6V1H ATP8B1 ATP9A ATRX ATXN10 B3GALNT1 B3GAT3 B3GNT2 B3GNT8 B4GALNT1 B4GALNT4 BAALC BAG2 BAG3 BAIAP2L2 BASP1 BAX BCAP29 BCAP31 BCHE BCL2L1 BCL7A BCR BDH1 BDH2 BDNF BEAN1 BEX1 BEX3 BHMT2 BICD2 BID BLCAP BMP2 BMPER BMPR1B BMPR2 BOP1 BPNT2 BRK1 BST1 BST2 BTBD9 BTD BTG2 BTN2A2 BZW2 C11orf87 C11orf91 C19orf53 C1GALT1C1 C1QTNF1 C1QTNF5 C2CD2 C3orf52 C5orf15 C8orf33 CA12 CAB39L CABLES1 CACNA1A CACNA1G CACNG7 CALM1 CALM3 CALU CAMK2D CAMK2N1 CAPG CAPN1 CAPNS1 CAPZA2 CARD10 CARD19 CASTOR2 CAT CATSPERT CAV1 CAV2 CBFB CBR1 CBX6 CCBE1 CCDC107 CCDC112 CCDC124 CCDC136 CCDC69 CCDC9B CCL24 CCM2 CCND1 CCND2 CCND3 CCNG1 CCNQ CCNYL1 CCR7 CCT7 CD14 CD24 CD2AP CD320 CD36 CD38 CD46 CD59 CD63 CD68 CD79A CD81 CD82 CD99L2 CDA CDC14B CDC42EP2 CDC50A CDCP1 CDH10 CDH19 CDH24 CDH6 CDIP1 CDIPT CDK6 CDKN1A CDR2L CDS2 CEBPA CEBPE CELF2 CELSR3 CEMIP CEND1 CEP170B CERK CERT1 CES4A CETN2 CFLAR CGA CGREF1 CHCHD10 CHCHD7 CHI3L1 CHMP4B CHN2 CHPF2 CHST12 CHST2 CHST7 CHSY3 CKB CLCNKA CLDN11 CLEC11A CLEC3B CLIC1 CLIP2 CLMP CLN5 CLPTM1 CLPTM1L CLTA CLTB CLU CMBL CMTM6 CNGA3 CNIH3 CNPPD1 CNTN3 COG6 COL18A1 COLEC12 COLGALT1 COMMD7 COMP COMT COPB2 COPE COPS8 COPS9 CORO1A CORO1B CORO1C CORO2A CORO2B COX5B COX6B1 COX7A1 COX7A2 CPEB2 CPED1 CPNE1 CPNE3 CPOX CPPED1 CPXM1 CPZ CREB5 CRELD1 CRELD2 CRIM1 CRYAB CRYL1 CSF2RB CSMD2 CST2 CST6 CSTB CTNNAL1 CTNNB1 CTSH CTSL CTSS CTSZ CTXN1 CXCL14 CXCL6 CYB561 CYB5R1 CYB5R3 CYBA CYBB CYBRD1 CYCS CYFIP2 CYLD CYP1B1 CYP2S1 CYP51A1 CYSTM1 DAB2 DAG1 DAGLB DAPK1 DAPK3 DBN1 DBNDD1 DCBLD2 DCLK1 DCTN1 DCTN3 DDA1 DDIT4L DDR1 DDRGK1 DDX1 DDX41 DECR2 DEDD2 DEFA4 DENND3 DGAT1 DGCR2 DGCR6L DHCR24 DHCR7 DHRS13 DHRS2 DHRS7 DIRAS1 DIXDC1 DKC1 DLX3 DMPK DMWD DNAAF9 DNAJB4 DNAJC25 DNAJC5 DNASE1L3 DNER DOCK2 DOCK3 DOCK4 DOCK8 DOK3 DOK5 DPH3 DPP4 DRAP1 DSP DST DSTN DUSP14 DUSP3 DUSP4 DUSP5 DUSP6 DYNC1I1 DYNC1I2 DYNLL2 DYNLRB1 DYNLT3 DYSF EBF3 ECE1 ECI2 EDEM1 EDEM3 EDN1 EDNRA EDNRB EEF1A2 EFNA5 EFR3B EGFL7 EHD1 EHD3 EIF1AX EIF2AK3 EIF3G EIF4E EIF5B EIF6 EIPR1 ELFN1 ELL2 ELOVL6 EMC3 EMCN EMILIN1 EN1 ENDOD1 ENG ENPP4 ENTPD6 EPB41L1 EPB41L3 EPB41L4B EPDR1 EPGN EPHA5 EPHB1 EPHX1 ERAP2 ERBIN ERCC2 ERG ERGIC1 ERLEC1 ERMP1 ESF1 ETFB ETS2 ETV1 EVI5L EXD2 EXOC6B EXOSC4 EXPH5 EXT1 EXTL3 F10 F3 FABP3 FAM107B FAM131B FAM131C FAM171A2 FAM171B FAM174A FAM177A1 FAM180A FAM20C FAM219A FAM3C FAM43A FAM47E FAM50A FAM78A FAM8A1 FAR2 FARS2 FASN FAT3 FBXL12 FBXL16 FBXL2 FBXO10 FBXO33 FBXO41 FBXW5 FCHSD1 FCRLA FCRLB FDFT1 FDX2 FEM1C FEZ2 FGD4 FGF1 FGF5 FGFR1 FHL1 FHOD1 FHOD3 FITM2 FJX1 FKBP1A FKBP1B FKBP2 FKBP8 FLG FLNC FLOT2 FMN1 FMNL2 FNDC3A FNDC4 FOCAD FOLR3 FOSL1 FOXL2 FOXO3 FRMD3 FRMD6 FRMD8 FRY FSCN1 FSD1 FTH1 FTL FUCA1 FUCA2 FURIN FXYD5 FYCO1 FZD5 G6PD GABBR2 GAD1 GAK GAL GALNT1 GALNT11 GALNT15 GALNT18 GALNT2 GALNT5 GALNT6 GALNT7 GAMT GAPDH GAS6 GBE1 GDF11 GDF5 GDPD3 GET3 GFPT1 GFUS GGH GGT5 GHR GINM1 GIPC1 GIPC2 GJA9 GLCCI1 GLIPR1 GLRB GLRX GLS GLUL GM2A GMFB GMIP GNA11 GNAI2 GNAQ GNAS GNAZ GNB2 GNG10 GNG11 GNG12 GNG2 GNG7 GOLGA4 GOLIM4 GORASP2 GPAT4 GPC1 GPD1L GPR155 GPR4 GPR68 GPX1 GPX3 GRAMD1B GRAMD1C GRAMD4 GRB14 GREM1 GSKIP GSN GSTM2 GSTM3 GSTT1 GTF2A1L GUK1 GYG2 GYS1 H1-2 H2AC11 H2AC15 H2AC6 H2AC7 H2AC8 H2AJ H2BC11 H2BC12 H2BC21 H2BC5 H3C4 H4C4 H4C8 HADHA HADHB HAS2 HAUS4 HBEGF HCLS1 HDAC11 HDGFL2 HECA HECW1 HECW2 HELZ2 HERC4 HFE HHIPL1 HIBADH HIBCH HIGD1A HIGD2A HIPK2 HK2 HLA-E HM13 HMG20B HMGA1 HMGA2 HMGCR HMGCS1 HMOX1 HOMER3 HOXB5 HOXB6 HOXB8 HOXC10 HPCAL1 HPD HS1BP3 HSD11B1 HSD17B12 HSD17B14 HSD17B4 HSDL2 HSP90AA1 HSP90AB1 HSPA1A HSPA1B HSPA4 HSPB1 HSPB6 HSPB7 HSPB8 HSPH1 HTATIP2 HTR1F HTR2A HTT HYAL2 HYAL3 IDH3G IDO1 IFFO1 IFI27 IFI30 IFI6 IFITM10 IFNAR1 IFT54 IGF2BP3 IGIP IKBIP IKBKB IKZF2 IL13RA2 IL17D IL17RA IL17RE IL33 IL7R INA INF2 INO80B INPP4B INPP5A INSIG1 IQCE IQSEC1 IRAG1 IRS1 ISG15 ISM1 ISOC2 ITGA2 ITGA3 ITGA7 ITGB2 ITGB3 ITGB7 ITM2B ITPR1 ITPRID2 ITSN1 IVL JADE2 JAK1 JCHAIN JOSD2 JPT1 JUP KALRN KAT2B KATNAL1 KCNAB2 KCNC3 KCNC4 KCND2 KCNIP3 KCNJ12 KCNJ15 KCNJ18 KCNJ8 KCNK6 KCNN4 KCNQ3 KCNS3 KCTD10 KCTD12 KCTD4 KCTD9 KDELR1 KDELR2 KDELR3 KIAA0930 KIAA1217 KIAA1549 KIF13A KIF17 KIF1B KIF1C KIF3B KIF3C KIFC2 KIT KLF6 KLHDC8B KLHL13 KLHL2 KLHL21 KLHL9 KNDC1 KRR1 KRT19 KRT33B KRT34 KRTAP1-1 KRTAP1-5 KRTAP2-1 KRTAP2-3 KRTAP4-12 KRTAP4-9 L1CAM LACTB LAIR1 LAMA3 LAMC2 LAMTOR4 LAP3 LAPTM4A LAPTM4B LAPTM5 LARGE1 LAT2 LAYN LCE2A LCE2B LCE3D LDHD LDLR LDOC1 LENG8 LGALS1 LGALS12 LGALS9 LGI2 LHFPL2 LHFPL6 LIMK1 LIMK2 LIN7B LIPG LMF2 LMOD1 LNPEP LOXL4 LPCAT1 LPIN1 LPIN3 LRFN3 LRG1 LRIG1 LRP10 LRP3 LRP4 LRP8 LRPAP1 LRRC3 LRRC32 LRRC8A LRRFIP2 LRRN4CL LSM4 LSS LST1 LY6E LY6K LYL1 LYN LYNX1 LYPD3 LYPD6B LYPLA2 LYVE1 LZTR1 LZTS3 MAB21L1 MACIR MAFB MAFF MAGI1 MAGT1 MALL MAN1A1 MANF MAP1B MAP1LC3A MAP1LC3B MAP1S MAP2K3 MAP3K11 MAP3K7CL MAP4 MAP4K4 MAP7D2 MAPK13 MAPK3 MAPKAPK3 MAPRE2 MAPRE3 MARCHF2 MARK4 MAST4 MATN2 MAVS MBOAT7 MCOLN1 MDGA1 MDH1 ME1 MEDAG MEF2C MEGF9 MFRP MFSD12 MFSD6 MGARP MGAT4B MGST1 MGST3 MICA MICAL3 MICOS10 MIEF2 MIGA1 MIGA2 MIMS2 MLEC MMD MMP15 MMP25 MMP9 MMRN2 MNDA MOB1B MOB3A MOGS MOSPD3 MOXD1 MPDU1 MPP1 MPP2 MPV17L2 MPZ MRAP2 MREG MROH1 MRPL33 MRPL36 MRPL4 MRPL41 MRPS12 MRPS28 MRPS5 MRPS6 MSI2 MSN MSR1 MTPN MTRFR MTUS2 MUC13 MVD MX1 MYADM MYB MYCBP MYD88 MYDGF MYH2 MYO10 MYO1E MYO1F MYO1G MYO5A MYO6 MYORG NAA10 NAA20 NAAA NABP1 NACAD NACC1 NAGK NAMPT NANS NAP1L2 NAPA NBEAL1 NBL1 NCALD NCDN NCEH1 NCF1 NCKAP1 NCLN NCS1 NDFIP1 NDNF NDRG3 NDRG4 NDUFA1 NDUFA11 NDUFA13 NDUFA2 NDUFA7 NDUFAF8 NDUFB2 NDUFB7 NDUFS7 NDUFV3 NECAB3 NEFL NEFM NEK10 NET1 NETO2 NEU1 NEXN NFASC NFIL3 NIBAN2 NIPAL2 NKX3-1 NOG NOL6 NOSIP NOTCH3 NPAS1 NPDC1 NPR3 NPTX1 NPTX2 NPTXR NQO1 NR3C2 NR4A3 NRBP2 NRK NRN1 NRROS NRSN1 NSDHL NSMF NT5E NTN4 NTNG1 NTNG2 NTRK2 NUCB1 NUDCD3 NUDT19 NUDT9 NUP210 NXF3 NXPH3 NYNRIN OAF OAT OAZ1 OGDH OGFRL1 OLFM1 OLFM2 ORAI2 OSBP2 OSBPL1A OSR1 OSR2 OST4 OSTF1 OSTM1 OXT P3H2 PALLD PALM2AKAP2 PALS1 PAM PANK3 PANX2 PAPPA PAPSS1 PCBP3 PCBP4 PCDH10 PCDHA1 PCDHA10 PCDHA11 PCDHA12 PCDHA13 PCDHA2 PCDHA3 PCDHA4 PCDHA5 PCDHA6 PCDHA7 PCDHA8 PCDHA9 PCDHAC1 PCDHAC2 PCMT1 PCOLCE2 PCSK1 PCYOX1 PCYT2 PDCD1LG2 PDCD4 PDCD5 PDE1A PDE3A PDE4B PDE7B PDIA5 PDK4 PDLIM5 PDP1 PDZRN3 PEBP1 PEDS1 PEG10 PENK PEPD PERP PEX26 PF4V1 PFKL PFKM PGAP6 PGD PGPEP1 PGRMC1 PHACTR1 PHACTR2 PHACTR3 PHLDA1 PHLDA2 PHLDB3 PI4K2B PIANP PICALM PID1 PIK3AP1 PIK3C2A PIK3IP1 PIK3R1 PIK3R2 PIK3R3 PIN1 PIP5K1C PITPNC1 PITPNM3 PJA2 PKIA PKIG PKM PLA2G15 PLA2G4A PLA2G4C PLA2R1 PLAG1 PLCB1 PLCB4 PLCD1 PLCG2 PLD5 PLEK PLEKHA4 PLEKHA6 PLEKHB2 PLEKHG4 PLEKHG5 PLEKHN1 PLIN2 PLIN3 PLOD2 PLPP1 PLPP2 PLPPR2 PLXNA3 PLXNA4 PLXNB1 PLXNB3 PMEPA1 PMPCA PNPLA6 PODXL PODXL2 POFUT2 POLE4 POLR2L POLR3G PON2 POPDC1 POPDC3 POU2F2 PPARA PPIP5K2 PPM1K PPP1R12C PPP1R18 PPP1R7 PPP2CB PPP2R1A PPP2R1B PPP2R2C PPP3CA PPP3CC PPP6R1 PRADC1 PRAG1 PRB1 PRDX1 PRDX2 PREX1 PRICKLE2 PRIM2 PRKACA PRKAR1B PRKAR2B PRKCD PRKG2 PRMT1 PRNP PROCR PRPS2 PRRC1 PRSS12 PRSS3 PRSS57 PRTN3 PRUNE2 PRXL2C PSCA PSD4 PSEN2 PSG1 PSG2 PSG4 PSG5 PSG6 PSG9 PSMA7 PSMB9 PSMD14 PSMD2 PSME2 PTAR1 PTCHD4 PTGDR PTGER2 PTK2 PTP4A1 PTPN1 PTPN12 PTPN22 PTPRCAP PTTG1IP PUS7L PYCR3 PYGL QPCTL QPRT RAB10 RAB11A RAB11B RAB11FIP5 RAB13 RAB1A RAB1B RAB22A RAB3A RAB3B RAB3D RAB5IF RAB6B RAB9A RABAC1 RABGAP1L RAC2 RAC3 RAD23B RAI14 RALA RALB RALGPS2 RANBP2 RANBP6 RANGAP1 RARS1 RASA1 RASA2 RASD1 RASD2 RASGRP2 RASL10B RASSF1 RASSF2 RASSF3 RBM12 RBM24 RBMS1 RBPJ RBPMS RCN2 RECK REEP2 REEP3 REEP5 REEP6 RELB RETSAT RFTN1 RGCC RGMB RGS12 RGS14 RGS16 RGS19 RGS20 RGS3 RGS4 RGS7 RHCG RHOQ RIGI RIMS1 RIN2 RINL RIPK3 RIPOR2 RMDN3 RNASE2 RND3 RNF11 RNF112 RNF145 RNF152 RNF182 RNGTT ROCK2 RP2 RPS19BP1 RPS6KA1 RRAD RRAGA RRAS RRAS2 RRBP1 RRM2B RSPO3 RSU1 RTCB RTF2 RTL8C RTN2 RTN4 S100A3 S100A4 S100A9 S1PR4 SACM1L SACS SAMD4A SAMD4B SAMHD1 SAR1A SAR1B SARAF SASH3 SAT1 SBDS SCAMP1 SCAMP4 SCAND1 SCARB2 SCARF2 SCD SCD5 SCFD2 SCG2 SCG5 SCIN SCOC SCRN1 SCUBE3 SDCBP SDCBP2 SDF2L1 SEC13 SEC61B SEC61G SEC62 SECISBP2L SECTM1 SELENOI SELENOK SELENOM SELENOT SELPLG SEMA3A SEMA3F SEMA4F SEMA6C SEMA7A SEPTIN10 SEPTIN9 SERHL2 SERINC1 SERINC2 SERINC3 SERPINE2 SERPINI1 SERTAD2 SFRP1 SFXN5 SGCA SGCB SGIP1 SGTB SH2D5 SH3BGRL SH3BGRL3 SH3RF1 SHANK1 SHANK3 SHC3 SHE SHISA5 SIGLEC15 SIGMAR1 SIL1 SIN3B SIPA1L1 SIRPA SIRT6 SIX5 SKAP2 SKP1 SLA SLC10A3 SLC16A2 SLC16A8 SLC17A5 SLC17A9 SLC1A1 SLC1A2 SLC20A2 SLC22A4 SLC25A1 SLC25A20 SLC25A23 SLC25A38 SLC25A39 SLC27A4 SLC29A1 SLC29A2 SLC2A10 SLC2A11 SLC2A13 SLC2A5 SLC2A6 SLC2A8 SLC31A2 SLC35E3 SLC35E4 SLC35F2 SLC35F3 SLC35F5 SLC36A1 SLC38A12 SLC39A10 SLC39A6 SLC41A3 SLC44A1 SLC44A3 SLC4A3 SLC4A4 SLC4A7 SLC5A3 SLC66A3 SLC6A17 SLC6A6 SLC6A8 SLC75A1 SLC7A8 SLC8A1 SLC9A6 SLC9A7 SLC9B1 SLC9B2 SLMAP SMIM29 SMIM3 SMPD1 SMTN SMURF2 SNAPC3 SNCG SND1 SNN SNPH SNRNP25 SNRPA1 SNRPN SNU13 SNURF SNX18 SNX3 SNX8 SOCS4 SOD1 SOD2 SORBS1 SORT1 SP9 SPATA18 SPATC1L SPCS3 SPEG SPHK1 SPINT1 SPINT2 SPN SPOCD1 SPON1 SPON2 SPP1 SPR SPRED3 SPRN SPRY2 SPRY4 SPRYD3 SPTBN1 SPTBN4 SQLE SQSTM1 SRC SREBF2 SRGN SRPK1 SRPK3 SRXN1 SSBP3 SSR3 SSTR1 ST13 ST3GAL4 ST6GALNAC6 STARD13 STARD5 STARD7 STAT1 STAT6 STBD1 STC1 STC2 STEAP1 STEAP1B STEAP2 STEAP3 STK10 STK17A STK17B STK25 STK26 STK39 STMN2 STMN3 STON1 STRBP STS STX1B STX3 STXBP1 STXBP2 SUGCT SUMO3 SUPT5H SURF4 SUSD1 SUSD2 SYAP1 SYCE1 SYK SYNGR1 SYNGR2 SYNJ1 SYNPO SYT11 SYT5 TAF13 TAF7 TAF7L TAFA5 TANC1 TANGO2 TAOK1 TARP TBC1D4 TBC1D8B TBC1D9B TBCB TBL2 TBXAS1 TCAF1 TCAIM TCEAL3 TCEAL4 TCEAL8 TCEAL9 TCF7 TEKTIP1 TESK1 TFPI TFPI2 TGFA TGFBR2 TGIF2 TGM2 TGOLN2 THEMIS2 THY1 TICAM2 TIGAR TIMM17A TINAGL1 TIPARP TJP2 TKT TLE1 TLE5 TLK1 TLL2 TM2D2 TM4SF1 TM7SF3 TMBIM1 TMED7 TMED9 TMEM106A TMEM123 TMEM127 TMEM131 TMEM135 TMEM14A TMEM150C TMEM151A TMEM158 TMEM165 TMEM171 TMEM178A TMEM185A TMEM187 TMEM198 TMEM208 TMEM214 TMEM229B TMEM245 TMEM255B TMEM258 TMEM263 TMEM35A TMEM38A TMEM38B TMEM47 TMEM50B TMEM51 TMEM59 TMEM63B TMEM86B TMEM87B TMEM8B TMEM98 TMOD2 TMTC1 TMTC3 TNFAIP3 TNFRSF10A TNFRSF10D TNFRSF11A TNFRSF19 TNFRSF25 TNIP1 TNPO1 TNRC6B TNXB TOM1L2 TOMM34 TOMM40L TOR1B TP53INP2 TPD52 TPD52L2 TPGS2 TPM3 TPM4 TPRG1L TPST2 TRAK1 TRAK2 TRAM1 TRAPPC5 TRAPPC6A TRIM2 TRIM29 TRIM58 TRIP6 TRMT1 TRPV2 TSC22D4 TSEN34 TSHZ3 TSKU TSLIG3A TSPAN10 TSPAN11 TSPAN13 TSPAN17 TSPAN5 TSPAN9 TSPO TST TTLL3 TTPAL TUB TUBA1A TUBA1B TUBA1C TUBB TUBB2A TUBB2B TUBB3 TUBB4B TUSC3 TVP23B TWSG1 TXN TXNDC15 TXNDC9 TXNRD1 TYRO3 TYSND1 UAP1L1 UBA1 UBASH3B UBE2A UBE2B UBE2H UBE2V1 UBE2W UBE3C UBL5 UBR3 UBXN8 UCHL1 UFM1 UHMK1 ULBP2 ULBP3 UNC13B UNC45A UQCC1 UQCR11 USP53 USP9X UST UXS1 VAMP1 VAMP3 VAMP5 VASP VAT1L VBP1 VCP VCPIP1 VDAC1 VEGFC VGF VGLL3 VOPP1 VPS41 VSTM2L VWCE WAS WASL WBP1 WDR44 WFS1 WIPI2 WIZ WLS WNT5B WWC1 WWP1 WWTR1 XG XYLB YIF1B YIPF3 YKT6 YPEL5 YWHAQ YWHAZ ZBTB4 ZBTB47 ZC3H7B ZDHHC1 ZDHHC12 ZDHHC13 ZDHHC14 ZDHHC16 ZDHHC21 ZDHHC23 ZDHHC8 ZEB2 ZFTA ZGLP1 ZMPSTE24 ZNF217 ZNF274 ZNF385D ZNF432 ZNF470 ZNF497 ZNF528 ZNF536 ZNF540 ZNF560 ZNF571 ZNF578 ZNF600 ZNF622 ZNF841 ZNFX1 ZSCAN18 ZYX
Column: 41514_2018_23_MOESM4_ESM.xlsx-identification_of_SASP_factors-SIPS_vs_Q_up_and_not_SASP_factors
Caption: revealed a strong correlation with processes of the immune response among others (Supplementary Table **S1**)  Supplementary Table S1

Genes (186): A1BG A2M ABHD17A ABHD17B ADAM23 ADAM9 ADAMTS14 ADAMTS4 ADAMTS5 ADAMTSL1 ANGPTL4 ARSJ BCHE BDNF BMP2 BMPER BTD C1QTNF1 C1QTNF5 C2CD2 CALU CCBE1 CCL24 CD14 CD59 CD63 CDCP1 CEMIP CES4A CGA CGREF1 CHI3L1 CLEC11A CLEC3B CLU COL18A1 COMP CPXM1 CPZ CRELD2 CRIM1 CST2 CST6 CXCL14 CXCL6 DAG1 DDR1 DEFA4 DHRS13 DPP4 EDN1 EGFL7 EMCN EMILIN1 ENDOD1 ENTPD6 EPDR1 EPGN F10 F3 FAM180A FAM20C FAM3C FGF1 FGF5 FJX1 FOLR3 FUCA2 GAL GALNT1 GALNT2 GAS6 GDF11 GDF5 GGH GHR GNAS GPC1 GPX3 GREM1 GSN HBEGF HHIPL1 HYAL3 IFI30 IGIP IL17D IL17RA IL17RE IL33 IL7R ISG15 ISM1 ITM2B LAMA3 LAMC2 LGALS1 LGALS9 LGI2 LIPG LNPEP LOXL4 LRG1 LRP8 LY6K LYNX1 MANF MATN2 MMP25 MMP9 MMRN2 MUC13 NAMPT NBL1 NDFIP1 NDNF NOG NPTX2 NTN4 NUCB1 NXPH3 OLFM1 OLFM2 OXT PAM PAPPA PCDHA1 PCDHA10 PCDHA6 PCOLCE2 PDCD1LG2 PENK PF4V1 PLA2G15 PLA2R1 PLXNB1 PRADC1 PRB1 PRSS12 PRSS3 PRSS57 PSG1 PSG2 PSG4 PSG5 PSG6 PSG9 RSPO3 S100A9 SCG2 SCG5 SCUBE3 SDCBP SECTM1 SEMA3A SEMA3F SERPINE2 SERPINI1 SFRP1 SMIM29 SMPD1 SPINT1 SPON1 SPON2 SPP1 SRGN ST3GAL4 STC1 STC2 TAFA5 TFPI TFPI2 TGFA TINAGL1 TLL2 TNFRSF25 TNXB TSKU TUB TWSG1 TXN ULBP2 VEGFC VGF VWCE WNT5B
Column: 41514_2018_23_MOESM4_ESM.xlsx-identification_of_SASP_factors-SIPS_vs_Q_up_and_not_SASP_factors_and_secreted_Keyword_secreted_KW-0964_under_DAVID
Caption: revealed a strong correlation with processes of the immune response among others (Supplementary Table **S1**)  Supplementary Table S1

Genes (9): CCL2 CCL5 CXCL1 CXCL8 ICAM3 IGFBP2 IL11 INHBA LIF
Column: 41514_2018_23_MOESM4_ESM.xlsx-identification_of_SASP_factors-SIPS_vs_Q_up_and_SASP_factors_and_SIPS1201_vs_SIPS_down
Caption: revealed a strong correlation with processes of the immune response among others (Supplementary Table **S1**)  Supplementary Table S1

Genes (21): CCL24 CD14 CHI3L1 COMP CPXM1 CXCL14 DEFA4 FGF1 GAL IFI30 LGALS1 LGALS9 LRG1 LY6K MUC13 OXT PF4V1 PRSS57 S100A9 SRGN STC1
Column: 41514_2018_23_MOESM4_ESM.xlsx-identification_of_SASP_factors-SIPS_vs_Q_up_and_novel_SASP_factors_and_SIPS1201_vs_SIPS_down
Caption: revealed a strong correlation with processes of the immune response among others (Supplementary Table **S1**)  Supplementary Table S1

Paper: PMC5895844 (part 2 of 2)
